Gene lists read by software from the paper's tables and supplementary files (Rummagene). Names were converted to human gene symbols, whatever the organism studied; row order is not kept.

Genes (8): HTR2B NOVA1 LUZP1 KATNA1 SLITRK1 ARHGAP32 ADSL CNTNAP2
Column: 41467_2025_56579_MOESM3_ESM.xlsx-TajimasD_List-gene_1

Genes (183): ZWINT CD300LG DCHS1 AXDND1 ARRDC1 KLK8 OAS1 OR9G1 SGCA NCOA6 TMPRSS12 B3GNT3 DHX29 GPR132 KATNA1 HPS5 SNX31 RGS14 ADSL OR1A1 OR4A16 SFTPC SLC26A7 IL1R2 MAST4 NOD2 AKAP3 USP31 SV2C FAM135A RSPH1 ADAM18 GAP43 ZSCAN1 TEX2 GOLGB1 DOK3 DNAH2 ITLN1 GREB1L TNFRSF10D ZNF333 TMPRSS2 KIF26B SPTA1 ANKRD30A DEFB135 RFNG OPRL1 EPOR RASA1 MED16 LYPLA1 OLFML2B KIF18A PTCD2 PLLP PUS7L CNTN5 HMGXB3 NOP14 NOVA1 SPAG5 MUC17 ARHGAP32 HTR2B GBP4 SCAP MUC5B BCHE LRRD1 HSDL1 ITGB4 ANKMY1 REST IFI44L OR2H1 STARD9 RP1L1 PSMG4 ATAD2B APOL6 DLGAP2 VCAM1 ZMPSTE24 GSG1 CALD1 CNTNAP2 ZNHIT2 TEP1 DNAJC4 TTF1 ZBTB24 MYH14 TP53TG5 LTN1 SCAF11 OR2B11 MCHR2 MUC21 CDHR3 VCAN ENTHD1 CBFA2T3 NFASC DENND4A ATF6B GTF2E1 SLITRK1 EIF2AK1 SPAG17 CDC27 GGCX MKNK1 FBXW5 ASTE1 CSGALNACT1 ABCA4 UBQLN3 TULP4 PRSS3 SLC12A1 DNAJC11 LUZP1 MUC6 GLDC PNLIP NR6A1 CIMIP2A RB1CC1 AFF3 C18orf54 ARFGEF2 OR1K1 MCF2L2 ERI1 CD93 OR4C3 ARL11 PTPRH SH2D4A HERC5 LSR FAM149B1 LILRA1 CCDC15 SSH2 CD109 SYNRG LMAN1L BBIP1 DST SYT14 PDZD8 EVC2 ERCC5 IQCK MACC1 PRDM10 DHCR24 NR2C1 LAG3 EPCIP IRAK1BP1 GSR ATF5 SIGLEC11 HLA-DPA1 LNP1 OR5M1 SLC8A1 WWC2 MGAM SETD2 CCT6B KCNK18 LMTK1 NOTO OR5K4 CELSR1 KDR NEK6 CRYBB3
Column: 41467_2025_56579_MOESM3_ESM.xlsx-TajimasD_List-gene_2

Genes (53): LAG3 CD300LG SCAP AHR NOVA1 CIMIP2A DNAJC11 SCAMP1 SCARF2 CDH16 NOTO LYPLA1 ZNHIT2 SLC25A22 MRPL49 NPRL3 KIF18A KRABD3 TEX2 PIEZO1 NCOA6 ZNF106 GLDC PSD2 KMT2B PRKDC OR8B2 CYFIP2 DIXDC1 KIF26B CD207 DCHS1 NLRP2 OR1K1 CCT5 RFNG ADAM18 ZNF726 ITGB4 DNMT3L PIGZ EMG1 IFI44L PRDM10 ADSL MPV17 HERC5 SSH2 VCAN FRMD8 C3 ZNF2 VSIG10L
Column: 41467_2025_56579_MOESM3_ESM.xlsx-TajimasD_List-gene_3

Genes (36): DPPA5 HNRNPK HDLBP IGF2BP2 PCBP1 DDX43 KHDRBS1 ANKHD1 KRR1 MEX3A PNO1 NOVA1 MEX3C PCBP3 FUBP1 AKAP1 FXR1 PCBP4 FXR2 PCBP2 PNPT1 IGF2BP1 MEX3B ANKRD17 ASCC1 QKI TDRKH FUBP3 KHSRP KHDRBS3 MEX3D KHDRBS2 SF1 NOVA2 IGF2BP3 BICC1
Column: 41467_2025_56579_MOESM3_ESM.xlsx-TajimasD_List-gene_4

Genes (313): SAMD14 DND1 GAPDH RBM33 TRA2A RBM7 IREB2 RBM43 SNRPD1 RBM34 PPP1R10 TDRKH LSM1 LSM4 RBM39 CPSF4 ZC3H10 PCBP3 LSM10 CPEB3 NIP7 PABPC4 MBNL2 SNRNP70 NOVA2 ZC3H14 LEMD3 LARP4B THUMPD2 HNRNPK PSPC1 RBM47 U2AF2 LARP7 YTHDF1 RBMS2 TIA1 TLR2 TARDBP RBM8A HNRNPA1L2 RBM11 ZC3HAV1 RRP7A YTHDC1 RBMXL2 CPSF7 MEX3C IGF2BP3 TRMT2A EIF3B MEX3D SNRPG MEX3B NAA38 PARP14 RBM26 G3BP1 DDX43 PARN KHSRP PABPC1 HNRNPCL1 PCBP2 U2AF1 RBPMS2 RBM18 TMEM63A ZC3H15 ELAVL3 ZFP36L2 SNRPD2 AKAP1 TTC14 CPSF6 PUM2 ESRP2 HNRNPAB RDM1 CSDC2 SAMD4B PPIL4 ZFP36 KHDRBS2 PUF60 RBM19 NUCLEOLIN PTBP2 EIF4H NUFIP1 SUPT6H MTHFSD PABPC1L CPEB4 DPPA5 EIF3G ENOX1 PNPT1 MBNL1 CPSF4L TUT1 RBMS1 TRNAU1AP ANKHD1 LSM11 LSM7 ESRP1 CPEB1 RALYL RBM14 MYEF2 PDCD11 ZFR2 HNRNPH3 ZNF239 RC3H1 SETD1B RBM15 SNRPN HNRNPL MATR3 HNRNPA3 SYNJ2 IGF2BP1 SNRPC PPRC1 YBX2 MSI2 UPF1 CARHSP1 LSM6 FUS RBMS3 FUBP3 CCAR1 THUMPD3 RBM5 RBM12B MOV10L1 TDRD10 RPS3 LSM3 ASCC1 SAMD4A ELAVL4 ZFP36L1 ZC3H6 ZC3HAV1L SAFB MCM3AP G3BP2 HNRNPA0 ZC3H12A KHDRBS3 CHERP SNRPB2 ACIN1 ANKRD17 HNRNPA1 ZC3H7B TAF15 CSDE1 RBM38 TIAL1 BICC1 L3MBTL3 DHX57 SYNCRIP ZC3H11A PABPN1L SNRPA SRBD1 TOE1 APTX DGKQ SAFB2 EIF4B KHDRBS1 SNRPD3 BOLL DNAJC17 MEX3A HNRNPR RBM44 RAVER1 HELZ RBM25 ZC3H4 TRMT1 LIN28B PNO1 PABPN1 LSM5 ZFR RAVER2 ZMAT5 SF1 ELAVL2 POLR2G PUM1 PCBP1 HNRNPC SLTM YTHDF3 PABPC4L SFMBT2 ZC3H12C A1CF NSUN6 FUBP1 RBM6 SF3A1 IGF2BP2 LENG9 HDLBP ZNF638 CIRBP RBM22 SETD1A CNOT4 LARP1 DHX8 UNKL CPEB2 RBM24 ZRANB2 RBPMS RBM46 RBM28 DUS3L UHMK1 ZC3H3 RCAN2 TRA2B SF3B4 EIF2S1 SFPQ ZC3H7A TNRC6A RBM15B MKRN3 MSI1 SYNJ1 YBX1 TIPARP PTBP1 PPARGC1A LARP1B RBM45 NOVA1 SSB RBM23 ACO1 DAZL ZC3H8 HNRNPF RBM4B ZCRB1 MKRN1 PPIE SART3 SRRT YTHDC2 PAN3 RBM17 PABPC3 KRR1 SLBP GTF3A SPEN LARP4 HNRNPA2B1 ZNF74 FXR1 HNRNPM FXR2 TEP1 ALKBH8 GRSF1 ZCCHC17 RNPC3 PRR3 SRRM1 ELAVL1 PPARGC1B RBM27 HNRNPH1 YTHDF2 ZC3H12D RNPS1 PRPF3 POLDIP3 SNRNP35 UNK ZC3H13 RBM20 KIN RBM42 RC3H2 EWSR1 PARP10 RBM4 SNRPF ZC3H18 LARP6 QKI PCBP4 RALY DAZAP1 MKRN2 SRRM2 PARP12 NOL8
Column: 41467_2025_56579_MOESM3_ESM.xlsx-TajimasD_List-gene_5

Genes (35): IFI44L LAG3 CDH16 SCAP KNL1 MRPL49 ZNHIT2 ADAM18 NCOA6 ITGB4 VCAN ZNF2 NOVA1 C3 PIEZO1 SSH2 ZNF106 PRDM10 NOTO PIGZ HERC5 OR1K1 ZNF726 TEX2 KIF18A CIMIP2A DCHS1 AHR FRMD8 CEMIP CCT5 ADSL NLRP2 KIF26B DNAJC11
Column: 41467_2025_56579_MOESM4_ESM.xlsx-Sheet1-Gene_name

Genes (35): MRPL49 MEIOSIN NOTO NLRP2 PRDM10 VCAN CCT5 C3 PIEZO1 CIMIP2A CDH16 ZNF726 HERC5 ITGB4 CEMIP ADSL NCOA6 IFI44L PIGZ DCHS1 ADAM18 ZNHIT2 SCAP ZNF106 KIF26B AHR SSH2 KNL1 NOVA1 TEX2 LAG3 OR1K1 FRMD8 DNAJC11 KIF18A
Column: 41467_2025_56579_MOESM4_ESM.xlsx-Sheet1-Ensembl_Gene_ID

Genes (57): DNAJC11 PNLIPRP2 FRMD8 HERC5 C3 CD207 VCAN EMG1 AHR SCAMP1 ZNF2 PRDM10 CEMIP OR1K1 SCAP CYFIP2 KMT2B DIXDC1 PIEZO1 CCT5 ITGB4 LAG3 KNL1 CD300LG NCOA6 PRKDC SSH2 SCARF2 KRABD3 DCHS1 VSIG10L PSD2 TEX2 CIMIP2A ADAM18 MRPL49 CDH16 RFNG NOTO ZNF106 NOVA1 ADSL GLDC IFI44L NLRP2 KIF18A SLC25A22 ZNF726 KIF26B MPV17 LYPLA1 OR8B2 PIGZ ZNHIT2 DNMT3L NPRL3 FAAP100
Column: 41467_2025_56579_MOESM4_ESM.xlsx-Sheet2-Gene_name

Genes (55): ZNF106 CD207 DNAJC11 LAG3 MPV17 FRMD8 SSH2 CCT5 SLC25A22 VSIG10L MEIOSIN PIEZO1 KIF18A PIGZ ZNHIT2 KRABD3 SCARF2 KMT2B DIXDC1 IFI44L FAAP100 VCAN HERC5 NLRP2 PRKDC PSD2 RFNG CDH16 KNL1 C3 LYPLA1 SCAMP1 CYFIP2 DCHS1 ZNF726 ITGB4 NCOA6 GLDC OR1K1 NOVA1 AHR CIMIP2A TEX2 EMG1 PRDM10 ADSL CD300LG NPRL3 SCAP NOTO MRPL49 ADAM18 CEMIP KIF26B DNMT3L
Column: 41467_2025_56579_MOESM4_ESM.xlsx-Sheet2-Ensembl_Gene_ID

Paper: PMC11836289
